Paper: PMC4741620
Gene lists read by software from the paper's tables and supplementary files (Rummagene). Names were converted to human gene symbols, whatever the organism studied; row order is not kept.

Column: oncotarget-06-31493.nxml--Gene
Caption: genes in chromosome 3 in NPC. Genomic DNA from three NPC tumor biopsies (T9, T**1**)  Screening for potentially methylated genes in NPC using NotI microarraysVHLWNT7AFGD5PLCL2CLASP2LBA1ITGA9RBSP3SEMA3FBHLHB2FOXP1PDZRN3MINALRRC58ALDL1L1GATA2NUDT16PSOX14PAQR9ZIC4SIAH2GMPSSOX2EPHB3BCL6FGF12PIGXPCBP4SIMPSLC22A13
Genes (27): GMPS, PDZRN3, VHL, ZIC4, FGD5, SLC22A13, EPHB3, PAQR9, PCBP4, SOX14, SEMA3F, TRANK1, SOX2, WNT7A, SIAH2, CTDSPL, BCL6, FOXP1, CLASP2, FGF12, PIGX, PLCL2, LRRC58, RIOX2, BHLHE40, ITGA9, GATA2
